Paper: PMC7047578
Source: Rummagene, which extracts columns of genes from supplementary tables. Genes are given as human symbols even where the study used another organism, and not in the table's order.

Column: NIHMS1541893-supplement-2.xls-Sheet1-Unnamed_3
Caption: that these genes are associated with cell-cycle, DNA replication and DNA repair (Fig S1, **Table S1**)
Genes (2347): AADAT, AARS1, AATF, ABCC2, ABCC3, ABCC4, ABCE1, ABCG2, ABHD12B, ABHD3, ABL2, ABTB2, ACAD11, ACAT1, ACBD6, ACBD7, ACD, ACER2, ACOT13, ACOT9, ACOX2, ACP1, ACP7, ACTA2, ACTL6A, ACVR1C, ACVR2B, ACYP1, ADAM11, ADAM8, ADAMTS12, ADAP1, ADCY3, ADCY7, ADD2, ADGRA2, ADGRG1, ADGRV1, ADM2, ADORA2B, ADPRM, ADRM1, ADSL, ADTRP, AEN, AFAP1L2, AFF3, AGAP1, AGAP2, AGPAT5, AHCY, AIF1L, AIFM2, AIMP2, AJUBA, AKAP3, AKAP5, AKIP1, AKIRIN2, AKNA, AKTIP, ALDH1B1, ALDH1L2, ALG14, ALG5, ALKBH2, ALKBH3, ALKBH8, ALOX12B, ALOXE3, ALYREF, AMD1, AMIGO2, AMMECR1, AMN1, AMOTL2, ANAPC10, ANAPC11, ANAPC16, ANK1, ANK2, ANKMY1, ANKRD1, ANKRD11, ANKRD13B, ANKRD16, ANKRD33B, ANKRD36, ANKRD36B, ANKRD39, ANKRD40, ANLN, ANO1, ANO7, ANP32B, ANP32E, ANXA10, ANXA3, AP1S2, APBA3, APEX2, APIP, APOBEC3B, APOO, ARAP3, AREG, ARF1, ARFGAP3, ARFGEF3, ARFRP1, ARHGAP11A, ARHGAP11B, ARHGAP18, ARHGAP19, ARHGAP30, ARHGAP33, ARHGDIA, ARHGEF1, ARHGEF2, ARHGEF26, ARHGEF35, ARHGEF39, ARIH2, ARK2C, ARK2N, ARL13B, ARL14EPL, ARL4A, ARL4D, ARL5B, ARL6IP1, ARL6IP6, ARMC6, ARRB2, ARSG, ASB1, ASB16, ASF1A, ASF1B, ASNS, ASPM, ASRGL1, ATAD2, ATAD5, ATF1, ATG101, ATG3, ATP2C2, ATP5MC1, ATP6V1B1, ATP6V1C2, ATP6V1E2, ATP8B2, AUNIP, AURKA, AURKB, AVPI1, AXIN1, AXL, AZGP1, B3GALT6, B3GNT4, B3GNT5, B4GALT2, B4GALT7, B9D1, BACH2, BAG2, BAIAP2L2, BANF1, BARD1, BARX2, BASP1, BBC3, BBIP1, BCAS2, BCL2, BCL2L1, BCL2L11, BCL2L12, BCL7B, BCS1L, BDNF, BEND3, BEST1, BET1, BEX2, BHLHA15, BIK, BIRC5, BLK, BLM, BLOC1S1, BLOC1S2, BLTP3A, BLTP3B, BMAL1, BMAL2, BMP8B, BNIP1, BOD1, BOLA1, BOLA3, BOP1, BORA, BRCA1, BRCA2, BRD4, BRD8, BRI3BP, BRIP1, BRIX1, BTC, BTF3, BTF3L4, BTG3, BUB1, BUB1B, BUB3, BUD13, BUD23, BUD31, BYSL, C11orf24, C11orf58, C11orf68, C11orf86, C12orf43, C12orf57, C12orf75, C15orf40, C18orf54, C19orf47, C1QBP, C1QL1, C1QL4, C1orf198, C20orf204, C20orf96, C21orf58, C4orf36, C4orf46, C5, C6orf141, C6orf52, C8orf33, C9orf40, CA2, CACNA2D4, CACNG6, CACNG8, CACYBP, CAD, CALB2, CALHM2, CALHM3, CALM2, CALML4, CAMK2N2, CAMK4, CAMTA1, CAPRIN2, CARMIL2, CARS1, CASP2, CASP8AP2, CATSPER1, CBFB, CBR3, CBS, CBX2, CBX4, CBX5, CCAR1, CCDC122, CCDC136, CCDC137, CCDC15, CCDC150, CCDC152, CCDC163, CCDC167, CCDC18, CCDC34, CCDC51, CCDC59, CCDC71, CCDC74B, CCDC85B, CCDC85C, CCDC86, CCDC88A, CCDC9, CCDC97, CCN1, CCNA2, CCNB1, CCNB1IP1, CCNB2, CCNB3, CCND2, CCNE2, CCNF, CCNH, CCNJ, CCNJL, CCNO, CCNP, CCP110, CCSAP, CCT2, CCT5, CCT6B, CD22, CD274, CD320, CD55, CD70, CDC20, CDC25A, CDC25B, CDC25C, CDC26, CDC42EP1, CDC42EP2, CDC42EP3, CDC45, CDC6, CDC7, CDCA2, CDCA3, CDCA4, CDCA5, CDCA7, CDCA7L, CDCA8, CDH18, CDIP1, CDK1, CDK2, CDK2AP2, CDK4, CDKAL1, CDKN1A, CDKN2C, CDKN2D, CDKN3, CDPF1, CDR2, CDSN, CDT1, CDV3, CDYL, CEBPB, CEBPG, CENPA, CENPC, CENPE, CENPF, CENPH, CENPI, CENPK, CENPL, CENPM, CENPN, CENPO, CENPP, CENPQ, CENPU, CENPV, CENPW, CEP120, CEP152, CEP170B, CEP55, CEP57L1, CEP83, CEP85, CERS2, CERS6, CFAP20, CFAP263, CFAP300, CFAP97, CGN, CGRRF1, CHAC1, CHAC2, CHAF1A, CHAF1B, CHAMP1, CHCHD2, CHCHD3, CHCHD4, CHCHD5, CHD1L, CHD5, CHDH, CHEK1, CHIC2, CHML, CHMP4A, CHRAC1, CHRNA5, CHRNA7, CHST6, CHSY1, CHSY3, CHTF18, CHTOP, CIAO2B, CIBAR1, CILK1, CIP2A, CISD3, CIT, CKAP2, CKAP2L, CKAP5, CKS1B, CKS2, CLCF1, CLCN4, CLDN11, CLDN15, CLDN23, CLDN3, CLGN, CLIC4, CLMB, CLPP, CLSPN, CMC1, CMC2, CMKLR2, CMSS1, CMYA5, CNIH4, CNKSR3, CNOT3, CNTLN, CNTRL, COA4, COA6, COA7, COA8, COCH, COL4A1, COMTD1, COPE, COPRS, COPS3, COPS6, COPZ2, COQ2, COQ3, CORO1A, COTL1, COX7A2L, COX8A, CPE, CPNE2, CPSF4, CPT1B, CRACD, CRACR2A, CREB3L4, CREB5, CREM, CRLF1, CRPPA, CRTC3, CRY1, CSF2, CSNK1E, CSNK2A1, CSPG5, CSRP2, CSTA, CTBP2, CTDSPL2, CTH, CTNNAL1, CTPS1, CTU2, CUL4B, CWC27, CXCL1, CXCL16, CXCL2, CXCL3, CXCL8, CYB5R5, CYP27B1, CYP2D6, CYREN, CZIB, DAXX, DAZAP1, DBF4, DBF4B, DCAF10, DCAF13, DCAF15, DCBLD1, DCK, DCLK1, DCLRE1A, DCLRE1B, DCPS, DCUN1D5, DDB2, DDIAS, DDIT3, DDIT4, DDN, DDX10, DDX11, DDX18, DDX21, DDX27, DDX28, DDX39A, DDX49, DEK, DENND1A, DEPDC1, DEPDC1B, DERL3, DET1, DGCR8, DGKD, DGKE, DGKH, DGUOK, DHFR, DHODH, DHRS13, DHRS2, DHX37, DIAPH3, DIPK2A, DIRAS1, DKC1, DLC1, DLGAP3, DLGAP5, DLK2, DMBX1, DMC1, DMTN, DNA2, DNAH11, DNAH2, DNAJB11, DNAJC1, DNAJC19, DNAJC2, DNAJC6, DNAJC9, DNAL4, DNER, DNHD1, DNLZ, DNM3, DNMT1, DNMT3B, DNPH1, DOCK11, DOCK4, DOK1, DOK3, DOK7, DONSON, DOT1L, DPF1, DPH2, DPH5, DPH6, DPM1, DPM2, DPYSL3, DR1, DRAP1, DRC2, DRC3, DSC3, DSCC1, DSEL, DSN1, DSP, DTD1, DTL, DTNBP1, DTYMK, DUS3L, DUSP12, DUSP14, DUSP6, DUSP9, DXO, DYNC2I2, DYNLT2B, DYRK4, DZIP1, E2F1, E2F2, E2F4, E2F5, E2F7, E2F8, EAF2, EBNA1BP2, ECE1, ECI1, ECT2, EDAR, EDEM2, EEA1, EEF1AKMT1, EEF1B2, EEF1E1, EEF2KMT, EEFSEC, EEIG2, EFHD1, EFHD2, EFNB1, EGFR, EGR3, EIF1, EIF1AX, EIF1B, EIF2B3, EIF2S2, EIF3J, EIF4EBP1, EIF5, EIF5A, EIF5A2, EIF5AL1, ELAVL1, ELK1, ELL2, ELOC, ELOVL3, ELP5, EMC9, EMD, EME1, EMG1, ENAH, ENO2, ENO3, ENOPH1, ENOX1, ENOX2, ENTPD1, ENTR1, EPCAM, EPGN, EPHB4, EPOP, EPS8, ERAL1, ERCC6L, ERCC6L2, ERCC8, ERH, ERI3, ERRFI1, ERVMER34-1, ESCO2, ESPL1, ETS2, ETV4, ETV5, EVI2A, EVI2B, EWSR1, EXO1, EXO5, EXOSC1, EXOSC2, EXOSC5, EXOSC8, EXOSC9, EXPH5, EYA2, EZH2, F2RL1, FA2H, FABP5, FAF1, FAH, FAIM, FAM107B, FAM111B, FAM133B, FAM161A, FAM169A, FAM171A1, FAM184A, FAM204A, FAM216A, FAM241A, FAM241B, FAM24B, FAM81A, FAM86B1, FAM89A, FANCA, FANCB, FANCC, FANCD2, FANCE, FANCG, FANCI, FANCL, FARP1, FARSA, FARSB, FBL, FBLN2, FBXL13, FBXO4, FBXO43, FBXO45, FBXO5, FBXW9, FCMR, FDXACB1, FEN1, FERMT1, FEZ1, FGF19, FGF2, FGFR2, FH, FHAD1, FHL1, FHL2, FHL3, FHOD3, FIGNL1, FIP1L1, FJX1, FKBP11, FLI1, FLNA, FLOT1, FLYWCH1, FLYWCH2, FNDC8, FOSL1, FOXA2, FOXD1, FOXG1, FOXM1, FOXN2, FOXP4, FRA10AC1, FREM2, FRG1, FRMD6, FRS3, FSD1L, FST, FTSJ1, FUS, FUT1, FUT2, FUT4, FUT8, FXYD5, FYN, FZD7, G0S2, G2E3, GABPB1, GABPB2, GABRD, GADD45A, GAL, GALNT9, GAR1, GAREM2, GARNL3, GART, GAS2L3, GBP5, GCC1, GCH1, GCLM, GCSAM, GDF15, GEM, GEMIN2, GEMIN5, GFI1, GFPT1, GGACT, GINS1, GINS2, GINS3, GINS4, GJC1, GK, GLI2, GLI3, GLRX3, GLYCTK, GMNN, GMPPA, GMPPB, GMPS, GNB2, GNG4, GNG5, GNL3, GNPNAT1, GOLT1A, GOSR2, GOT1, GPAA1, GPANK1, GPATCH4, GPD2, GPKOW, GPM6B, GPN3, GPR108, GPR161, GPR19, GPR3, GPR75, GPSM2, GPT2, GRAMD1B, GRAMD2A, GRB10, GRK2, GRK6, GRPEL1, GRWD1, GSDME, GSS, GSTO2, GTF2A2, GTF2F2, GTF2H3, GTF2IRD1, GTPBP2, GTPBP4, GTSE1, H1-0, H1-10, H2AX, H2AZ1, H2AZ2, H2BC11, H3-3B, HACD1, HAS3, HASPIN, HAT1, HAUS1, HAUS4, HAUS7, HAUS8, HAX1, HBEGF, HCAR1, HCN3, HDAC4, HDAC7, HDAC9, HDDC2, HDDC3, HDGFL3, HDIP1, HELLS, HERC5, HERPUD1, HES6, HES7, HEY1, HGH1, HINT2, HIP1, HIRIP3, HJURP, HLCS, HMBS, HMGA1, HMGB1, HMGB2, HMGB3, HMGN1, HMGN2, HMGN5, HMMR, HNF4G, HNRNPA0, HNRNPA3, HNRNPAB, HNRNPH3, HNRNPR, HNRNPU, HOXB2, HOXB9, HOXC8, HPCAL1, HPD, HPDL, HPF1, HPRT1, HR, HRAS, HROB, HSCB, HSD17B11, HSD17B8, HSF2, HSPA13, HSPA4L, HSPA5, HSPA9, HSPBP1, HSPD1, HTR1D, HTR7, HYLS1, HYOU1, IAH1, IARS1, ICA1L, ID3, IER3, IFI27L1, IFRD2, IFT46, IFT88, IGDCC4, IGFBP4, IGFBP7, IGFLR1, IL15RA, IL17D, IL17RB, IL18BP, IL1A, IL1B, IL1R2, IL4R, ILF3, IMMP1L, IMP4, IMPA2, IMPDH1, IMPDH2, INAVA, INCENP, ING1, ING3, INHBE, INKA2, INO80E, INTS12, INTS6L, IPO4, IPO5, IQCB1, IQCC, IQGAP3, IRAK1, IRAK2, ISL2, ISOC1, ISY1, ITFG2, ITGA2B, ITGAE, ITGB3BP, ITIH4, ITPKA, JADE1, JAG1, JCAD, JHY, JMJD4, JMJD7, JPH1, JPT1, JTB, KALRN, KANSL2, KATNA1, KATNB1, KAZALD1, KCNAB3, KCNG1, KCNIP2, KCNJ12, KCNK2, KCTD12, KCTD13, KCTD15, KDF1, KDM4D, KHDC1, KHDRBS3, KIAA1549, KIAA1549L, KIAA1755, KIAA1958, KIF11, KIF14, KIF15, KIF18A, KIF18B, KIF20A, KIF20B, KIF21B, KIF22, KIF23, KIF2C, KIF4A, KIF7, KIF9, KIFC1, KIFC3, KIRREL1, KLF11, KLF15, KLF2, KLF4, KLHL11, KLHL2, KLHL29, KMT5A, KNL1, KNSTRN, KNTC1, KPNA2, KRABD1, KRCC1, KRT10, KRT80, KRT81, KRT86, KRTCAP2, KRTCAP3, KSR1, KXD1, KYAT1, LAMA2, LAMA3, LAMP3, LARP1B, LARP6, LARS1, LAS1L, LAT2, LBR, LCORL, LDLRAD3, LEF1, LENG1, LETM2, LGR6, LHFPL2, LHX1, LIG1, LIG3, LIMK2, LIN37, LIN52, LIN9, LLPH, LMCD1, LMNB1, LMNB2, LMO4, LNP1, LONP1, LONRF3, LOXL3, LPL, LRATD2, LRP4, LRP8, LRR1, LRRC23, LRRC49, LRRC59, LRRC75A, LRRC8C, LRRCC1, LRRFIP1, LSM10, LSM14B, LSM2, LSM4, LSM6, LSM7, LTV1, LYAR, LYRM1, LYRM4, MAD2L1, MAD2L1BP, MAD2L2, MAFF, MAGOH, MAGOHB, MAK, MAK16, MALSU1, MAMDC4, MANEA, MANF, MAP1B, MAP3K20, MAP4K4, MAP6D1, MAP7D2, MAP7D3, MAPK12, MASTL, MB21D2, MBNL3, MBOAT1, MCFD2, MCIDAS, MCM10, MCM2, MCM3, MCM4, MCM5, MCM6, MCM7, MCM8, MCMBP, MCUB, MCUR1, MDC1, MDFI, MDGA1, MDN1, ME2, MED10, MED19, MED22, MED27, MED30, MED8, MELK, MEOX1, MESD, METAP1D, METTL1, METTL21A, METTL27, METTL3, METTL4, METTL6, METTL8, MEX3B, MFHAS1, MFSD2A, MGP, MICAL2, MID1IP1, MIEN1, MIF4GD, MIIP, MIMS1, MINDY2, MIS12, MIS18A, MIS18BP1, MIX23, MKI67, MKKS, MKX, MLH1, MLLT1, MLST8, MLXIPL, MMACHC, MMS22L, MND1, MNS1, MOCOS, MORC4, MOXD1, MPHOSPH6, MPHOSPH9, MPP1, MPP3, MPP7, MPRIP, MPV17L2, MRGBP, MRM1, MRPL1, MRPL11, MRPL12, MRPL13, MRPL2, MRPL24, MRPL27, MRPL3, MRPL36, MRPL37, MRPL38, MRPL4, MRPL40, MRPL42, MRPL46, MRPL47, MRPL48, MRPL50, MRPL51, MRPL52, MRPL54, MRPL9, MRPS16, MRPS17, MRPS18A, MRPS18B, MRPS23, MRPS26, MRPS28, MRPS7, MRPS9, MRTO4, MSANTD2, MSANTD3, MSH2, MT1A, MT1F, MT2A, MTCL1, MTCP1, MTDH, MTFP1, MTFR1, MTFR2, MTHFD1, MTHFD1L, MTHFD2, MTRR, MUS81, MUTYH, MVB12A, MYB, MYBBP1A, MYBL1, MYBL2, MYC, MYCL, MYDGF, MYEOV, MYH3, MYO10, MYO19, MYO1B, MYT1, MZT1, MZT2A, NAA15, NAB2, NABP2, NAGS, NAP1L1, NARS2, NASP, NAXE, NCAPD2, NCAPD3, NCAPG, NCAPG2, NCAPH, NCAPH2, NCR3LG1, NDC80, NDE1, NDUFAF2, NDUFAF3, NDUFAF4, NDUFAF8, NDUFV3, NEDD1, NEDD4, NEIL3, NEK2, NELFE, NETO2, NEURL1, NEURL1B, NFATC2, NFIL3, NFKBIB, NFXL1, NGDN, NGFR, NHP2, NHS, NHSL1, NIBAN1, NID1, NIFK, NIP7, NIPAL4, NIT2, NKD1, NKX6-1, NLE1, NLN, NME1, NMNAT3, NMU, NNMT, NOB1, NOC2L, NOC3L, NOC4L, NOCT, NOL11, NOL6, NOL7, NOLC1, NOP16, NOP2, NOP56, NOP58, NOPCHAP1, NOSTRIN, NPAT, NPM3, NPRL3, NQO2, NR2C2AP, NRARP, NRF1, NRGN, NRM, NRP1, NSD2, NSMCE1, NSUN5, NT5C, NT5C3B, NT5DC3, NT5M, NTAQ1, NTF3, NTRK1, NUCB2, NUCKS1, NUCLEOLIN, NUDC, NUDCD2, NUDT15, NUDT4, NUF2, NUFIP1, NUP107, NUP188, NUP205, NUP210, NUP35, NUP58, NUP62, NUP62CL, NUSAP1, NUTF2, NUTM2D, NXPH4, NXT1, OCIAD2, ODAD4, ODC1, OGFRL1, OIP5, ONECUT2, ORAI1, ORC1, ORC5, ORC6, ORMDL2, OSBPL3, OSBPL6, OSMR, OSTC, OTUD3, OTULINL, OVGP1, P2RX4, PA2G4, PAGR1, PAICS, PAIP1, PAIP2, PAK1IP1, PALD1, PAQR3, PAQR5, PAQR8, PARL, PARM1, PARP2, PARVB, PASK, PAWR, PAX6, PAX9, PAXIP1, PAXX, PBDC1, PBK, PBX3, PCDHB5, PCED1B, PCGF6, PCID2, PCK2, PCLAF, PCLO, PCNA, PCSK1N, PDAP1, PDCD11, PDCD2L, PDCD5, PDCL3, PDE2A, PDE3A, PDE9A, PDIA5, PDLIM2, PDSS1, PEA15, PEF1, PEG10, PELI2, PELO, PELP1, PEMT, PER2, PER3, PES1, PFAS, PFDN1, PFDN2, PFDN4, PFN1, PFN2, PGAM5, PGF, PHACTR2, PHC2, PHF19, PHF5A, PHF7, PHGDH, PHLDA1, PHLDB2, PI4K2B, PID1, PIF1, PIGW, PIM1, PIM3, PIMREG, PINX1, PIP4K2A, PITPNC1, PITPNM2, PKDREJ, PKIA, PKMYT1, PKN1, PKN3, PKP2, PLA2G4C, PLAU, PLCH1, PLD6, PLEK2, PLEKHG1, PLEKHH2, PLEKHJ1, PLGRKT, PLK1, PLK4, PLP2, PLPP3, PLPP5, PLXNA2, PM20D2, PMAIP1, PMF1, PNO1, PNPT1, POC1A, POGLUT3, POLA1, POLA2, POLD1, POLD2, POLD3, POLDIP2, POLE, POLE2, POLE3, POLE4, POLQ, POLR1C, POLR1E, POLR1H, POLR2D, POLR2G, POLR2I, POLR2J, POLR3C, POLR3G, POLR3K, POMK, POPDC1, POPDC3, POU2F2, POU5F1B, PPAN, PPCDC, PPIL1, PPM1G, PPM1L, PPM1M, PPP1R11, PPP1R14B, PPP1R14C, PPP1R15A, PPP1R18, PPP1R35, PPP1R3F, PPP2R3C, PPP4R4, PPRC1, PPTC7, PRAG1, PRC1, PRDM10, PRDM5, PRDM8, PRDX4, PREB, PRELID1, PRIM1, PRKAR2B, PRKCE, PRKCQ, PRKRA, PRMT1, PRMT3, PRMT5, PRNP, PROB1, PROM1, PROSER1, PROSER2, PROSER3, PRPF38A, PRPS1, PRPS2, PRR11, PRR15L, PRR7, PRRX2, PRSS12, PRSS16, PRSS3, PRSS33, PRTFDC1, PRTG, PSIP1, PSMA3, PSMA7, PSMB6, PSMB9, PSMC3, PSMC3IP, PSMD14, PSMD4, PSMG1, PSMG4, PSPC1, PSPH, PSRC1, PTAFR, PTBP1, PTBP3, PTGES3, PTK6, PTMA, PTMS, PTP4A1, PTPDC1, PTPN12, PTRH2, PTS, PTTG1, PTX3, PUDP, PUM3, PUS1, PUS7, PVR, PWP2, PXK, PXMP2, PYCR1, PYCR2, PYCR3, PYGO1, QNG1, QPCT, QTGAL, QTRT2, R3HCC1, R3HDM4, RAB28, RAB32, RAB3B, RAB3IL1, RAB40A, RABEPK, RACGAP1, RAD21, RAD23A, RAD51, RAD51AP1, RAD51C, RAD51D, RAD54B, RAD54L, RADX, RAI14, RALY, RAN, RANBP1, RANGAP1, RAPGEF5, RASD1, RASD2, RASGEF1B, RASSF1, RASSF8, RBBP7, RBBP8, RBCK1, RBFOX3, RBL1, RBM12, RBM8A, RBMX, RCAN1, RCC1, RCC2, RCCD1, RCE1, RDM1, RECQL4, REEP4, REL, RELB, RELL1, RERG, RFC2, RFC3, RFC4, RFC5, RFESD, RFK, RFLNB, RFT1, RFTN1, RFX8, RFXANK, RGS12, RGS14, RGS16, RGS17, RGS19, RGS20, RGS3, RGS7, RHBDD3, RHBDL1, RHEBL1, RHNO1, RHOBTB1, RIBC2, RIF1, RIOK1, RIOX1, RIPK2, RIPPLY3, RMI1, RMI2, RNASEH1, RNASEH2A, RNASEH2B, RNF115, RNF126, RNF144A, RNF181, RNF26, RNFT2, RNPS1, ROR1, RP9, RPA3, RPF1, RPF2, RPGR, RPH3AL, RPL10A, RPL22L1, RPL36A, RPL39L, RPL9, RPP25L, RPS19BP1, RPS2, RPS6KA5, RPSA2, RPUSD2, RPUSD3, RRM1, RRM2, RRP1, RRP12, RRP15, RRP8, RRP9, RRS1, RSL1D1, RSL24D1, RTEL1, RTKN2, RTL8A, RTN4R, RTN4RL2, RUMY1, RUMY2, RUMY4, RUVBL1, RUVBL2, RXYLT1, S100P, S1PR5, SACK1B, SACK1D, SACK1F, SACK1G, SACS, SAE1, SAMD4A, SAMSN1, SANBR, SAP30, SAPCD2, SASS6, SAV1, SAXO4, SCFD1, SCFD2, SCMH1, SCML2, SDF2L1, SDK2, SDR16C5, SDSL, SEC11C, SEC61A1, SEC61B, SEC61G, SEH1L, SELENOK, SELENOS, SEMA7A, SENP1, SEPHS1, SERBP1, SERINC4, SERPINB3, SERPINB6, SERPINE2, SERTAD4, SESN2, SET, SETBP1, SF1, SF3A3, SF3B4, SF3B5, SFMBT2, SFPQ, SFR1, SFXN2, SFXN4, SGO1, SGO2, SGTA, SGTB, SH2D2A, SH2D3A, SH2D5, SH3BP4, SH3KBP1, SH3RF3, SH3TC1, SHCBP1, SHISA3, SHISA9, SHLD1, SHLD2, SHMT2, SIGMAR1, SIL1, SINHCAF, SIPA1L2, SIRPA, SIVA1, SKA1, SKA2, SKA3, SKAP1, SKP2, SLC12A8, SLC16A1, SLC16A14, SLC16A5, SLC16A9, SLC19A1, SLC1A3, SLC1A4, SLC1A5, SLC23A1, SLC25A15, SLC25A19, SLC25A22, SLC25A26, SLC25A32, SLC25A40, SLC27A2, SLC27A5, SLC29A1, SLC2A4, SLC2A4RG, SLC30A3, SLC35B1, SLC35B4, SLC35F2, SLC35F6, SLC35G2, SLC36A4, SLC37A4, SLC38A1, SLC39A14, SLC3A2, SLC41A3, SLC43A1, SLC43A3, SLC4A4, SLC4A5, SLC4A7, SLC5A1, SLC68A1, SLC6A8, SLC6A9, SLC7A1, SLC7A11, SLC7A5, SLC8A1, SLC9A8, SLC9D1, SLCO4A1, SLF1, SLFN11, SLIRP, SMAD5, SMAD9, SMARCB1, SMC1A, SMC1B, SMC2, SMC3, SMC4, SMC5, SMCO4, SMIM10, SMIM20, SMIM29, SMIM3, SMKR1, SMOX, SMPD2, SMS, SMYD2, SMYD5, SNAI1, SNAP47, SNAPC1, SNAPC2, SNAPC5, SNF8, SNRK, SNRNP25, SNRNP27, SNRNP40, SNRPA, SNRPB, SNRPB2, SNRPC, SNRPD1, SNRPF, SNRPG, SNU13, SNX10, SNX24, SOCS2, SORBS3, SOX21, SOX8, SP4, SPAG5, SPATA13, SPATA18, SPATA24, SPC24, SPC25, SPCS1, SPCS2, SPDL1, SPDYE3, SPECC1L, SPIN4, SPIRE2, SPRED1, SPRED2, SPRYD3, SRA1, SRCIN1, SRGAP2C, SRM, SRP19, SRP72, SRPRB, SRRD, SRSF1, SRSF3, SSBP1, SSNA1, SSR2, SSR3, SSRP1, SSX2IP, ST6GALNAC3, ST6GALNAC5, STAMBPL1, STAT4, STC2, STEAP1, STIL, STK32A, STK33, STK40, STMN1, STMN3, STOML1, STOML2, STX11, STX5, STYXL1, SUN2, SUN3, SUSD3, SUV39H1, SUV39H2, SVBP, SVIL, SVIP, SWI5, SYCE2, SYDE1, SYDE2, SYK, SYN2, SYNE2, SYNE3, SYT14, SYT7, SYTL1, SYTL3, SYTL5, TACC3, TADA1, TADA3, TAF12, TAF15, TAF1A, TAF1B, TAF3, TAF4B, TAF5, TAF9, TANGO6, TARS1, TASOR2, TATDN1, TBC1D31, TBL3, TBX1, TBX2, TCEA1, TCEAL3, TCF12, TCF19, TCF7, TCOF1, TEAD4, TEDC1, TEDC2, TERT, TES, TET3, TEX15, TEX30, TFAM, TFAP4, TFB1M, TFB2M, TFF1, TFPI2, TGDS, TGFB1I1, TGFB2, TGIF2, TGS1, THAP1, THAP10, THAP12, THAP5, THAP7, THBD, THBS1, THG1L, THOC5, THOC6, THOP1, TICRR, TIFA, TIMELESS, TIMM10, TIMM17B, TIMM44, TIMM50, TIMM8B, TIMM9, TIMP3, TINF2, TIPE1, TIPIN, TJP1, TK1, TLCD3A, TLCD4, TLNRD1, TMA16, TMC5, TMC6, TMEM106C, TMEM11, TMEM116, TMEM126A, TMEM138, TMEM141, TMEM14B, TMEM151A, TMEM161A, TMEM171, TMEM177, TMEM186, TMEM200B, TMEM237, TMEM258, TMEM268, TMEM38B, TMEM39B, TMEM42, TMEM52, TMEM69, TMEM97, TMIE, TMOD4, TMPO, TMTC1, TMTC4, TNC, TNFAIP8, TNFRSF10A, TNFRSF12A, TNFSF9, TOMM22, TOMM34, TOMM40, TOMM5, TONSL, TOP1MT, TOP2A, TOP3A, TOPBP1, TOX2, TOX3, TP53, TP53RK, TP73, TPRKB, TPX2, TRA2B, TRABD2B, TRAF3, TRAF5, TRAIP, TRAM2, TREML2, TRIB3, TRIL, TRIM36, TRIM59, TRIM65, TRIM9, TRIML2, TRIP13, TRMT1, TRMT10A, TRMT112, TRMT5, TRMT61A, TRMT9B, TROAP, TRPV2, TSEN15, TSLIG1, TSLIG3C, TSLP, TSPAN18, TSPAN33, TSPAN4, TSR1, TTC19, TTC27, TTF2, TTK, TUB, TUBA1B, TUBA1C, TUBA3C, TUBA4A, TUBB, TUBB2B, TUBB4B, TUBE1, TUBG1, TULP3, TXN, TXNL4A, TXNRD2, TYMS, TYRO3, TYRP1, U2AF1, U2AF1L4, UAP1, UBAP1L, UBASH3B, UBE2C, UBE2F, UBE2S, UBE2T, UBIAD1, UBL4A, UBQLN4, UBR7, UBXN11, UCHL3, UCK2, UCN, UHRF1, UHRF2, UIMC1, ULBP1, UNC13D, UPP1, UQCC2, UQCC4, URB2, URM1, USP1, USP16, USP18, USP31, USP37, USP44, UTP11, UTP15, UTP18, UTP20, UTP4, UTP6, UXT, VARS1, VASH2, VAV2, VAV3, VBP1, VEZF1, VGF, VIPR1, VKORC1L1, VPS28, VPS37C, VPS72, VRK1, WARS1, WARS2, WDHD1, WDR17, WDR25, WDR35, WDR4, WDR41, WDR43, WDR46, WDR5, WDR53, WDR62, WDR74, WDR76, WDR77, WDR90, WDSUB1, WEE1, WIPF1, WNK2, WRAP53, WRN, WTIP, XBP1, XKR5, XPOT, XRCC2, XRCC3, XRCC4, XTBD1, YAE1, YAF2, YARS1, YBX2, YDJC, YEATS4, YIF1B, YJU2, YPEL1, YRDC, YWHAH, ZBED1, ZBED2, ZBED3, ZBED4, ZBTB10, ZBTB35, ZBTB38, ZBTB39, ZC3H12C, ZC3H15, ZC3H8, ZC3HC1, ZCCHC9, ZFAND1, ZFAND2A, ZFAND2B, ZFAND4, ZFP64, ZFPL1, ZFPM2, ZFR, ZGRF1, ZHX2, ZIC5, ZMAT5, ZNF114, ZNF121, ZNF124, ZNF141, ZNF146, ZNF165, ZNF184, ZNF213, ZNF22, ZNF239, ZNF300, ZNF311, ZNF319, ZNF367, ZNF385C, ZNF395, ZNF410, ZNF441, ZNF469, ZNF496, ZNF511, ZNF544, ZNF587B, ZNF593, ZNF598, ZNF639, ZNF641, ZNF672, ZNF711, ZNF736, ZNF738, ZNF749, ZNF765, ZNF777, ZNF785, ZNRD2, ZNRF3, ZP3, ZPR1, ZSCAN23, ZSCAN29, ZWINT
